Source: Rummagene, which extracts columns of genes from supplementary tables. Genes are given as human symbols even where the study used another organism, and not in the table's order.

Genes (5): CDH17 FABP1 GUCY2C SLC34A2 USH1C
Column: 12885_2019_Article_5274.nxml--Gene_Symbol
Caption: gene pairs were taken, and kept unchanged at 99.36% from five gene pairs to **4**  Top five genes with highest appearance frequencies and their gene pairs with maximum ΔavgRGUCY2CCDH17FABP1SLC34A2USH1C

Paper: PMC6332677
